Paper: PMC5260933
Gene lists read by software from the paper's tables and supplementary files (Rummagene). Names were converted to human gene symbols, whatever the organism studied; row order is not kept.

Column: v1.xml-Table_1-Thoracolumbar_TL_DRG
Genes (6): KCNK10 KCNK2 P2RX2 P2RX3 TRPA1 TRPV1
